Gene lists read by software from the paper's tables and supplementary files (Rummagene). Names were converted to human gene symbols, whatever the organism studied; row order is not kept.

Genes (1330): DNHD1 HSPA6 CLEC17A ESYT2 C2 FANK1 DYNC2H1 GORASP2 MARF1 AMPD3 ANLN ZMYM2 KIR3DL2 HAPLN3 FCGBP TNS1 ARID5A SLC15A3 ADCY6 SHROOM1 ALS2 CPS1 ZNF98 CFHR1 EPB42 PKN3 FCRL5 TLR5 ACSL3 BACC1 CGAS C2orf81 GNE RAB44 LOXHD1 CLTCL1 OSGIN1 PRDM2 LARS1 SEMG2 PINX1 ELOA2 MTCL1 BAIAP3 CNST CEL TLN1 RFPL2 DMBT1 TPTE2 KIR3DL1 KAT6B HHLA1 IFIT3 DCAF4L1 SPAG16 POU2F1 KLHL27 STAU1 STEAP1 MLLT6 ZNF18 DNAH6 HCN4 NNT NCOR2 IGSF10 SOX6 NSF CYP2C18 ADAM29 APOBEC1 ATF7IP2 MRC1 FSCN3 TNN CCDC93 BCL9L DNAAF1 NOTCH4 WNK2 NEDD4 TNIP3 SNX31 MLLT10 FDXR NBAS C10orf90 TUBAL3 RGSL1 NWD1 OR2T4 ABCC11 RIOK1 SHF IQGAP2 UNC13B IL21R SPATA18 SPATA31C2 NRCAM GON4L BLOC1S6 MUC4 EPHA8 MEI1 NRIP1 SPECC1 ARHGEF11 FAM149A SPHK2 TRIP12 TASOR2 APOBEC3B CLEC4M PA2G4 C14orf93 VSX1 GRIK4 AHNAK2 MAPK10 KRT77 GARIN4 KNL1 ZNF609 SETBP1 MAP4 ZNF423 CDH24 CDC42EP4 DYNC1I2 ASPH SLC8B1 MYH7 MYO19 ZNF91 IGF2R ELL SAMD9 LRRC37B HLA-DRB1 ZNF469 NAXD ZNF585B MSANTD1 CCDC40 RBM34 SUSD1 HAP1 ARHGAP11A BRSK1 KCNE4 OR4A16 RGL4 PRSS3 TRPM1 SIGLEC8 AMBN L1TD1 ZNF608 SREBF2 AGO4 SPDYE4 RBL2 KIF2B ZNF761 RYR3 SMG1 SIRT2 OR1L3 SHOC1 FBN3 PDXDC1 MYH6 DNALI1 SPECC1L SACM1L URB1 VEZT CDC14A RIMS1 BAZ2A MYOF COL9A2 MYH9 ECT2L ALPK2 PGA5 OPN4 CELSR2 VIRMA OR5M3 VWCE KIAA0586 DMKN CASZ1 LRTM3 MAPK15 HLA-DRB5 EPPK1 PHLDB2 BCAM SEZ6L ZNF43 MDN1 MICALL2 OR51A2 PJVK MPHOSPH10 SMYD4 C1orf87 COL15A1 TMEM266 LILRA3 PHLDB1 TPRA1 ABCC6 MLH3 NEK10 SPDYE3 NTN3 CCDC8 TMPRSS15 VIPAS39 PLXNB1 LDHAL6B CTTN FBXO44 ITGB4 TRIM7 ATP1A4 CELF1 RPL6 FRMD1 PRG4 FREM2 PCDHA10 SBSN ANAPC1 ANKK1 MUC16 BPTF CGREF1 MPDZ VDR DBF4 POGLUT1 FNDC1 DOCK6 DIAPH3 SYTL2 KDM4B MUCL3 SPATA31A6 TSR1 AANAT SCARB1 RANBP2 BDP1 TTLL5 GDF3 C16orf46 SRCAP ZNF500 USP34 ZNF90 POM121 OR51A4 OR13C9 HIPK4 BAZ1B NEB PAQR6 FAM107B MOCS1 UBIAD1 RBM42 MTG1 RNASEL ZNF816 CFH CYFIP1 PLEK UNC13C PIDD1 ADCY5 MYCBP2 ZNF709 PCDHA9 HCFC1R1 ZNF28 WDR53 SPOCD1 SIDT1 OVCH2 LRIT3 SCN4A TPX2 C22orf42 PCDHGB7 FHOD1 ZNF273 ZNF676 CCDC136 DVL1 CLIP1 KIAA1217 AKTIP PANK2 DSTYK ULK1 CAMSAP3 HGFAC STX5 ICOSLG DENND6A TTC17 IL20RA HLA-DQB1 ADGRA2 HPS6 PCDH15 KIF9 C2orf66 CRYBG3 CFAP44 SNTG1 AXIN2 CEP290 CCDC13 ABLIM1 SEC62 COX11 TTLL6 PARP4 HEPACAM LRP5 NUP62 DPY19L2 CES2 ZNF638 POLR1A ARHGEF17 SLC5A2 OVGP1 ZBTB12 DGKZ LRGUK FERMT1 ZNF92 CPA1 SPTA1 TIRAP LIMD1 EVC LAMA1 SLC26A3 XYLB EVI5 IFNL4 KALRN MYO5C KIF20B HYDIN RP1L1 CYP2F1 ATM GNPTAB STARD9 FIZ1 SLC2A10 ZNF735 ATAD2B CCDC144A SFTPC VWA5B2 HECW1 MND1 NOL6 ZNF106 INTS4 CHD2 LAMA5 TNXB HLA-DQA1 OR2A7 ITSN2 STAB2 ZNF783 GEMIN4 DNAH17 MACF1 CLBA1 CTR9 PYROXD2 PRDM9 TEX29 TRAP1 VWA3A SCN9A OR8U3 CES1 ZNF208 FAM149B1 TDRD6 ZNF714 ZNF493 DNAH5 SLC6A13 ZNF568 BPIFB2 SIGLEC14 GGA1 ZNF717 FEN1 CCDC85A ECI1 ACSM2B RIPOR2 PTX4 ABL2 TRIM56 EPB41L4A THAP12 OR5L2 CC2D1A MASP2 ZEB1 CMYA5 GPATCH2L MYOM3 CARMIL1 CTAGE4 CASKIN1 HIVEP3 PCARE EXD3 AHDC1 ACTRT3 FMN2 INHA NPC1 ZNF814 NRAP CACNA1G CARD14 LRRC37A3 TMEM74 MBD1 PTK6 SYT12 PDGFRB FN3KRP PTCH1 EIF4G1 HRNR PDCD6 ADARB2 IL16 CHI3L2 ALDH1L1 KCNS1 ANKHD1 DGKB ADGRA3 SLC9A1 MUC5B TIAM1 VWA5B1 THUMPD1 CDH26 PLIN4 RDH8 UNC5B ZNF93 BRD10 CIZ1 ZFYVE26 NSUN5 WWC1 SORCS2 SDK1 NIPAL2 SEC16A THTPA FCGR3B MUC7 ADAD2 PCDHB2 RASA3 EEF1AKMT3 SRRM2 CHD5 MEN1 VWDE CTCFL UBR4 RSPH10B2 CCDC7 IL17RA ALDH7A1 LAMB4 DLG5 AP3B1 OR2M5 SLC6A3 ALPK1 SLC39A4 CRNN AMOTL2 MAN2B2 NEDD4L SH3TC1 CHST15 CNTRL PKD1L1 MSLN PHLPP1 NHERF4 LAMC3 SMCP CCDC88C CBLB PLB1 ARHGEF18 MEFV PEBP4 TUBB2B KIF16B ABCA3 ZNF227 CD300LF OR9I1 PDZD2 SERINC4 KLLN CHD6 ZER1 DUSP16 PARP1 ACO2 KRTAP9-1 COL17A1 FAM53A PKHD1 KRT6A USP35 GREB1 SEMA7A AGL MDC1 LAMB3 SLX4 HMCN1 DDIT4L PKP2 PLRG1 MAP10 IYD CASP4 BLTP2 MTUS1 LITAF PCDHGA8 PDCD6IP VWF RGPD3 NBEA SACK1E NUMA1 MRGPRX1 PDHA2 SLC26A1 RNASE13 SERTAD4 SIPA1L1 KRTAP10-5 ARMC2 RIGI TCEA2 RBM28 PRDX5 PATL2 PDE2A SAMD11 TMEM242 LDLRAD4 CHCT1 LPA FFAR1 ARHGAP21 KRTAP10-7 LILRB2 POU4F2 TET2 ALOX15B FLI1 COL12A1 TERB1 ZNF267 PDCD11 SLFN11 TTC5 TCERG1 CAD MSH3 UMODL1 ZNF732 ARHGEF35 TXNDC16 RNF135 CST1 MANSC1 PLEC VCAN TLN2 GIMAP6 HLA-C ANKRD18B HUS1B EP400 SIGLEC10 BIN2 ATP13A3 PDE4DIP CYP1A1 MAST3 THSD1 FAM81B FHIP1B DDX60L CES5A ZNF492 OTUD4 PUM3 MUC12 ADGRB2 EMILIN2 LIPE ZNF716 PCDHB13 GRIN3B PRPF39 MUC6 FBLN2 FSIP2 PHACTR3 FRMD4B OR2W3 ITPRIPL2 OR4C11 ASTN1 SPTBN5 CYP11B1 AHNAK SLC5A4 ARID1B SH3PXD2B SCAP RIN3 XKR5 MCF2L CELSR3 ZNF233 DCLK2 DTNBP1 DGKG TACC2 LRRC37A HOXB9 TTN SNAP91 SPRR2E CDH23 GK2 NSA2 PKD1 EVPL NUP98 CARNS1 HSPG2 LRP8 S100A4 RANBP3 MINDY4 RELN PIEZO2 SAMD10 TLK2 FAT1 ZNF491 MRPS28 ALPK3 ADGRL3 AGER SCN10A ZNF180 PODN ROBO4 CSPG4 ZNF844 MICA ATF7IP PPP6R1 ZNF430 ZNF681 ATAD3A TRIM43B ZNF880 TICAM1 KNDC1 EGFLAM GSE1 SGTB SMAD4 TRIM48 CYP4A22 LYAR GPR179 TAS1R3 CBR3 PCDHB7 TEKTL1 EXOSC9 TEKTIP1 ZC3H12A ASL NLRP9 TMEM254 TRIM64C KRTAP5-5 SPAG5 CATSPERQ AMH COL18A1 IGFN1 XIRP2 SCUBE1 CCDC186 FCHSD1 ICE1 OBSL1 CAMTA1 JAKMIP3 KIAA1671 TRAPPC11 CNTNAP5 CHSY3 CYSLTR2 ASCC1 TLR10 HEATR1 ABCA7 LILRA2 RECQL4 ZNF680 NEK9 DNAJC6 LRRN2 GP5 PRR35 RPP38 TBXAS1 DSG1 UNC79 OGFR LRRC43 ATP12A CDC7 OXCT2 PREP PLEKHG3 LRP1B IMPG2 IQUB NLRC5 CCDC157 PXDNL DCPS CCDC159 CBS CUBN COL14A1 ASB1 KANK1 BLTP1 DGLUCY SATB2 MYH7B JAK2 DDX18 ARHGAP30 KIF27 IMPG1 PSG6 PPP4R2 DNAH9 EIF5B KIR3DL3 OR2L2 ANK3 ACOT11 COPS9 GBA1 MAPKAP1 ABCA9 KRT1 FAXC PRAMEF17 USP6 SAP30BP SLC8A2 PTCD3 DNAH2 PAPLN NYAP1 GTF2I GNA15 TBC1D10B DCHS1 ITGB7 MADCAM1 FBXW9 RBBP8NL CCDC66 INF2 MUC2 JMJD1C LMTK1 HTR6 ANKRD36 DNAH14 IQCF3 ZNF181 ZNF678 TMEM260 MYO10 TELO2 SIRT4 TMEM132C ART5 DLGAP5 BNC2 ADGRV1 RSPH6A UQCRFS1 ADAM15 AEN GPR78 ZNF226 PEX6 OBSCN CRISP2 IVL DNAH1 PLEKHG4 MEGF8 TLDC2 NR3C1 SSTR3 GRIK1 CFAP46 PCDHGB4 COL4A3 TBC1D32 GRIA4 RESP18 FCGR1A GPR108 AKAP13 IL17REL MYH4 DSP MYBPC2 MICAL2 CFAP410 POPDC2 SLC2A1 ERBB2 NCR3LG1 DCHS2 OR3A3 HLA-A L3MBTL2 OR2M7 TRIOBP RNF213 CLCNKB DMTN SPG11 TSHZ1 WDR81 BOD1L1 SGCE MYOM1 EPHA1 LTBP1 TPRX1 TIGD7 C4A ADAMTSL4 PTPRH WDFY4 ABCC12 KRTAP1-5 CUL9 RNF26 SSC5D NCKIPSD ADCY10 DCBLD2 USH2A FKBP9 NLRC3 KRT14 CYP2A13 RALY IP6K3 FOXK2 SIPA1L3 DDX24 TCIRG1 VPS8 SERPINA10 KCNH2 MKI67 PASK BMS1 ADGRF5 TRIM10 ZNF658 RALGPS1 TBC1D3C ZNF577 ANKRD13A PCNT SYNE1 EFCAB6 F5 ZNF142 NCOA7 TENM4 WDR89 WDR87 KRTAP4-5 PIEZO1 RAB3GAP2 CACNA1I SPAG17 OAS3 ARHGEF4 ANKAR STX6 DNAH8 PABPC3 PCDHGA2 HR MMP20 SETD1A VPS13B VNN1 ITGBL1 THBS1 ZPBP HEG1 SERPINI2 PARP8 TP53BP2 ADAMTS14 RUBCN ABCA13 ABCA4 ANKRD26 NMBR SPDEF RAD54L SH2B1 SLC5A9 USP42 SOS1 TULP4 CDHR3 TREML2 GPRC6A BMP7 FLG2 MYBBP1A SDAD1 RERE HIP1R ADAMTSL2 APOLD1 CDC27 SELPLG CRELD2 RPTN GPR20 HBS1L KIR2DL4 KIAA0319 SLCO2B1 SYS1 MC1R TMPO DNAH10 HLA-B ARID3C CPLANE1 CNTNAP4 NDUFS2 PITPNM2 N4BP1 PKDREJ NUF2 RHO NFASC WASHC2C PSMC3IP USP17L7 OR7C2 ZNF649 NOMO1 FASN CATSPERT ARHGAP23 TLE2 MAP4K2 BTN2A2 USP10 UTRN PPFIA1 MAP1LC3C DSG4 ZRANB3 ZNF254 ZNF534 HERC1 ZNF160 PRRC2A ATP1A3 ADRA1D CDHR1 SLC13A4 CPB2 FBRSL1 SPATA31D1 GSS DISP3 PMFBP1 DGAT1 DOP1B MTR HDAC10 KIAA2013 DNAH7 GCC2 CENPF CDHR5 XYLT1 ZNF57 ZBED6 ZNF737 TP53BP1 CELA3B ANKRD18A TTL PALM2AKAP2 KIAA1549 PLEKHG2 DSG3 COL7A1 CCDC81 TTLL12 HS3ST6 MYOM2 WDR33 TRIM43 MUC17 ZNF823 ZNF778 FANCG SHLD2 AHCTF1 NSMCE3 ESPNL MYH8 RTTN PSD MYO15A SNX17 PARD3B MYT1 SPATA31F1 SPICE1 ZFPM1 KIR2DL3 RRP9 ZZEF1 SNRNP200 HTT GGT7 GLDC SMCO2 ANKZF1 MARCHF10 OR4C16 MTMR9 ELANE HERC2 AKNAD1 GFM2 UNC13D MEAK7 DYSF C6orf132 HLA-DPA1 RTL10 SLC22A11 GAK NOP53 SCN3A PROSER1 WHR1 EPG5 ZNF646 TGM4 ZNF708 TPTE APBB2 SPATA31H1 MFSD6L TEKT4 SPATA31D4 SPTBN4 NEFM IQGAP3 SRRM5 OTOP3 TCF20 RLN2 FBXO25 TEP1 TMEM44 HGH1 TCTN3 NOAZFP PKHD1L1 ADAM17 OSCAR SERPINH1 PIKFYVE KATNIP ZNF518B C16orf82 OR4N4 LILRB1 DNAH11 FBXO43 SPMAP2 ADD3 LGALS9B DNAH3 SORL1 ATP13A1 RBMS1 KMT2E ITGA10 GDF15 FLG PCDHB12 ADAMTS18 LILRB4 TCHH ANKRD30A PLEKHN1 HOXC11 PHC3 ZNF598 SCD5 KSR1 PCK2 CACNA1H IL33R HNRNPM SNX7 MRPL4 INTU MROH6 OR10C1 KRTAP2-1 DST VPS13D ZFHX4 PLEKHA7 RBCK1 VTN NRP2 CROCC FOCAD MAP3K6 SPTY2D1 ACSM3 TMEM134 ABCA2 PCLO PHF2 FLYWCH1 PDIA2 SH3BP4 TJAP1 TRAF1 OR7G1 TAS2R8 HIRIP3 CCDC91 UBP1 CASP9 UGT2B17 MUL1 RFX8 ROBO3 SLC10A2 PRDM7 PRODH EXPH5 AGA SNX19 ZNF728 AGBL3 LCE1B OR5AC2 CNTN5 NEFH TAS2R19 TDRD5 GBP6 HRC WDR90 CCDC88B ATMIN NID2 RSKR FZD10 TEKT5 SMPD1 FSCN2 NWD2 TENT5B MUC22 COL27A1 ZMYM1 ALDH16A1 CCL4 F7 ULK4 NFATC4 CACNA1D ANKRD11 FAM186B RYR1 FYCO1 MAGI1 SPPL2C LRRC66 KCNJ12 ZFHX3 ZNF519 DMXL2 SIRT7 OTOF SPEG KLHDC1 ZFP42 PAM ABCB9 FREM3 ATOSB BIRC6 ZNF7 TAF1C CDCP2 BCL7B TBC1D17 CFHR5 POC5 CNTNAP3 ZNF74 ZNF354A ALG3 TRMT2A SYCE1 CCER1 PTCHD3 FAT2 SPATA31C1 STK35 MON2 CNOT1 ZGPAT RANBP17 TTC31 KIAA1328 SON CEP250 TMEM218 ORM2 RHD CBX2 CRACDL LY75 PPRC1 FZD4 LRP2 ZNF506 ZC3H3 COL6A3 ADGRF1 PIMREG LGALS9C MPEG1 NOTCH1 RPN1 GCKR THRA NLRP2 FZD6 MAP2 KCNJ10 BRF2 PEAK1
Column: pone.0112430.s006.xlsx-2_or_more-Table_S4_Gene-based_Fisher_s_Exact_test_for_recessive_model_of_rare_protein-altering_variants_in_supercentenarians_and_controls
Caption: no gene was significantly enriched for two or more mutations after multiple testing correction (**Table S4**)  Gene-based Fisher’s Exact test for recessive model of rare protein-altering variants in supercentenarians and controls. (XLSX)  Click here for additional data file

Paper: PMC4229186
